Paper: PMC11621098
Source: Rummagene, which extracts columns of genes from supplementary tables. Genes are given as human symbols even where the study used another organism, and not in the table's order.

Column: fimmu-15-1489171.nxml-Table_1-Feature
Genes (10): DDIT3, YIPF1, MYH11, ATG2B, BAG3, ULK1, PACS2, SLC1A3, CDKN2A, DAPK1

Column: fimmu-15-1489171.nxml-Table_2-Feature
Genes (10): ANXA7, KIF5B, NFE2L2, TSC2, VAMP7, EIF2AK3, HSP90AB1, CASP4, VPS37C, ITGB1

Column: fimmu-15-1489171.nxml-Table_3-Gene; fimmu-15-1489171.nxml-Table_4-Feature
Genes (6): ULK1, CALCOCO2, UBQLN4, BAG3, DAPK1, TSC2

Column: DataSheet1.xlsx-Table_S4-Supplementary_Table_S4_Autophagy-related_genes_obtained_from_GSEA_and_HADb_database
Genes (523): CTSB, IFI16, PRKG1, GRID2, SNTG1, MARK2, STAT2, REEP2, MAP1S, CCL2, SERPINA1, HGS, TMEM39B, FANCL, CHMP3, RRAGA, FCGR3B, GMIP, BLOC1S1, H3C6, VPS4B, TOLLIP, ITGB4, H3C11, SPNS1, GDF5, DLC1, PDK4, PHYHIP, TOMM5, CPA3, ACKR3, CASP4, PEX3, MAP3K12, BCL2, VPS37C, SLC1A4, CHMP4B, RAB1A, YIPF1, CRNKL1, CDKN2A, PTEN, LAMP2, VPS39, RB1, NFKB1, MRPS10, CASP3, MAP1LC3A, CHMP6, NPC1, TP73, DRAM2, PIK3C3, VAMP3, PARP1, BID, C9orf72, HDAC1, MYC, ATF6, ARSA, ATF4, FOXO1, MTMR3, SFRP4, NFE2L2, SLC22A3, WIPI1, PINK1, ATG14, COX8A, MYH11, CHMP4A, GABARAP, UVRAG, ERN1, FNBP1L, TRAPPC8, IRGM, SNAP29, ZFYVE1, PI4K2A, ATIC, MFN1, BIRC6, HPR, TOMM22, SLC6A1, CCR2, SLC1A3, CAPNS1, MAP1A, NCKAP1, ABL1, ASB2, NHLRC1, ATG3, USP10, TMEM208, ATP13A2, FOXO3, VPS18, BIRC5, EVA1B, CHMP2A, ATP5IF1, EIF4G1, IHO1, PRKAG3, VPS33A, RAC1, CHMP4C, HILPDA, PACS2, ERO1A, MBD5, RAB1B, EEF2, IPPK, TP53INP2, MYLK, SERPINB10, RAB5A, TOMM7, NDUFB9, VEGFA, STX12, TBK1, ARSB, RACK1, LAMTOR4, PRKAA1, TUSC1, FAM13B, PRKAA2, STK32A, ATG9A, NR2C2, ELAPOR1, ACIN1, TBC1D25, MAP1LC3B2, H3C8, RBIS, NRBF2, TP63, SIRT2, RRAGB, CHAF1B, CALCOCO2, DYNLL2, TOMM70, ATG2A, WDFY3, PEX13, H3C1, SNRPD1, CAPN2, MTMR14, MAPK8, DKKL1, FOS, BECN2, ATG12, PRKAR1A, KIF5B, CLDN7, SLCO1A2, VIPAS39, AMBRA1, CD93, ALKBH5, TECPR1, MEX3C, LSM4, ATP1B1, MAPK9, TM9SF1, TSC2, FANCC, STAM2, VTA1, KCNK3, HAPLN1, RAB24, ATG9B, LMCD1, LAMTOR3, RBM18, REP15, ATG4C, LIX1L, TOMM40, NAMPT, DYNLL1, NRG3, PIK3CA, CASP1, MTOR, LAMTOR2, H3C4, SIRT1, BOC, STBD1, RIMS3, NRG2, EI24, VAMP8, BAK1, CTSL, PIK3CB, TIGAR, RPTOR, TSC1, ATG4B, CSPG5, HSPA8, TECPR2, TMEM59, CANX, TREM1, MAPK1, MAP1LC3B, SAR1A, HSP90AA1, PRKD2, DRAM1, CDKN1A, AKR1E2, NUP93, FKBP1B, KRCC1, USP13, EPG5, UBA52, MAPK3, STK11, PRKN, VPS4A, RRAGC, USP30, TP53INP1, RAF1, MLST8, ATG13, DNAJB9, CHMP2B, BNIP3L, RPS27A, ZNF593, TMEM39A, ANXA5, PEX14, EVA1A, DDIT3, RETREG1, DNAJB1, EEF2K, LENG9, ZNF681, RELA, LAMTOR5, SLC35C1, ITGA3, KLHL24, BAG3, CX3CL1, NEFM, ULK2, PDK1, MAPK8IP1, ITGA6, DAPK2, PSEN1, TMEM203, ADAMTS7, ANXA7, KRT15, FUNDC1, BAG1, LRSAM1, RAB33B, TBC1D5, RB1CC1, SLC37A4, NKX2-3, P4HB, TCIRG1, NAF1, VPS41, CDKN1B, H3C2, FBXO7, MFN2, RUBCN, SH3GLB1, SMURF1, BNIP1, GOPC, NLRC4, WDR45, STOM, GABRA5, DAP, DIRAS3, CLEC16A, ERBB2, LAMP1, NRG1, C1orf210, LIX1, EDEM1, CD163L1, TEAD4, ZKSCAN3, DAPK1, RRAGD, SCN1A, CAPN1, PPY, PLOD2, HMGB1, ACBD5, VPS37D, MDH1, CHST3, RNF185, MRPS2, WDR45B, MBTPS2, ATG16L1, EIF2AK2, ATG2B, VPS28, SLC25A19, IKBKE, EGFR, PRKAG1, MAP1LC3C, FAS, S100A9, UBQLN1, VTI1A, TRIM5, RAB12, DPF3, ULK1, ARNT, S100A8, RAB23, SUPT3H, MTERF3, OPTN, PRKCD, CD46, RAB11A, EIF2AK3, TP53, LGALS8, PELP1, FANCF, ATG101, FXR2, PRKCQ, CDC37, SNX14, PLEKHM1, PARK7, ATG16L2, TEX38, EIF2S1, PIK3R4, TXLNA, VPS11, TBC1D17, SPATA18, STAM, PFKP, KIAA1549L, ATG7, PPARGC1A, HSP90AB1, H3C10, PRKAB2, TFEB, BECN1, H3C3, FGF7, ATG4A, FADD, ACTRT1, IFNG, H3C7, SUPT20H, P2RX5, TNFSF10, TRIM17, GAA, EMC6, GABARAPL2, APOL1, HCAR1, PPP1R15A, LARP1B, PNPO, CA7, MVB12A, MTSS1, OBSCN, LRRK2, WIPI2, CTSA, SNRPB2, CXCR4, GABARAPL1, HSPB8, MYOM1, FGFBP1, FABP1, VPS37B, SNF8, ITPKC, HSPA5, FIS1, PGK2, FAM131B, HAP1, SESN2, FGF14, H3C12, CAPS, TNIK, VPS33B, PHF23, HDAC6, SNRPF, ITPR1, CAPN10, PEA15, RPS6KB1, RFWD3, NBR1, RHEB, BAX, VAMP7, HSF2BP, LAMTOR1, ILRUN, BCL2L1, XBP1, BNIP3, VPS37A, KCNQ1, CAMKK2, VPS36, UBQLN2, ALPK1, PTPN22, SLC35B3, RGS19, VPS25, CLVS1, ATG10, CTSD, VMP1, CALCB, GAPDH, DNAAF2, CISD2, GNAI3, GRID1, UBQLN4, RAB7A, SRPX, TOMM6, IKBKB, HK2, PRKAB1, PTK6, SQSTM1, VDAC1, RNF41, ULK3, IST1, STX17, TSG101, ZNF189, VTI1B, EPM2A, SNAPIN, MAP2K1, SPHK1, ATG5, CLN3, UBC, HIF1A, NME2, EIF4EBP1, TMEM74, KRT73, FUNDC2, CFLAR, FKBP1A, ATG4D, PRKAG2, ZCCHC17, ST13, ITGB1, TOMM20, MAP2K7, TMBIM6, IL24, CASP8, C5, DZANK1, UBB, VPS16, MSTN, NTHL1, SNRPB

Column: DataSheet1.xlsx-Table_S5-Supplementary_Table_S5_Random_Forest_Screening_for_Characterization_Genes_and_Their_Importance_Scores
Genes (142): ATP1B1, VDAC1, PLOD2, EEF2, IFNG, P4HB, CDKN1B, TM9SF1, PARK7, ERN1, HDAC1, BECN1, VEGFA, RAB11A, MYOM1, CAMKK2, PELP1, EIF4EBP1, SUPT3H, TP73, VPS37B, TBC1D5, GABARAPL1, YIPF1, FNBP1L, RAC1, PRKAB1, MFN2, PDK1, VAMP3, ITGB4, BAK1, ATIC, GNAI3, CHMP6, TCIRG1, HSP90AB1, XBP1, UBQLN4, VPS11, WDFY3, MYH11, KIF5B, UBC, MLST8, PRKCQ, LAMTOR2, LAMTOR3, SNF8, TOLLIP, VPS37C, ATG13, ATG9A, CDKN2A, VPS16, DIRAS3, VPS4A, ATG4B, HK2, CCL2, SLC6A1, RB1, DNAJB1, EI24, LSM4, ARNT, RELA, HMGB1, FOS, ALPK1, BNIP3, MAP1A, CTSA, FABP1, HSP90AA1, TSC2, EPM2A, BCL2, C5, MDH1, LGALS8, WIPI1, TNIK, ULK1, PTK6, RRAGA, PACS2, MTMR14, MAPK9, MTSS1, DDIT3, PNPO, ITGA6, ATG2B, KLHL24, SLC22A3, HGS, NFKB1, STAM, OPTN, BAX, PRKD2, SLC35C1, KRT15, RAB7A, RPS27A, CLN3, S100A8, MYLK, ACIN1, NCKAP1, VPS41, DAPK1, FOXO1, ABL1, ATP13A2, SLC1A3, EIF2AK3, DZANK1, NPC1, BNIP3L, CALCOCO2, FXR2, CTSB, PRKCD, BAG3, FANCF, CANX, MARK2, DNAJB9, PPP1R15A, ATG12, VPS39, NRG1, HSPA5, DAP, PDK4, ATG2A, TBK1, SCN1A, NUP93, SNRPB2

Column: DataSheet1.xlsx-Table_S6-Supplementary_Table_S6_XGBoost_screening_of_feature_genes_and_their_importance_scores
Genes (180): PRKCQ, MFN1, UBQLN4, PTPN22, CASP8, TRIM5, PDK4, KRT15, AMBRA1, TP63, GNAI3, CPA3, PLOD2, HSP90AB1, ATG16L1, HSP90AA1, PEX14, NCKAP1, STOM, DNAJB1, RIMS3, CALCOCO2, BIRC5, CANX, PPP1R15A, TSC2, TM9SF1, MBTPS2, PIK3CB, ATG12, PSEN1, TBC1D5, NEFM, TEAD4, EDEM1, RRAGA, PI4K2A, RAF1, DAPK1, SUPT3H, FAM13B, FOXO3, CLN3, CAMKK2, ATG3, EEF2, VPS41, APOL1, FABP1, HSPA5, KLHL24, S100A8, FOS, UVRAG, WIPI1, EGFR, PRKD2, DIRAS3, ABL1, BAG3, ANXA7, EIF4EBP1, LSM4, TBC1D17, PIK3C3, RAB1B, ALPK1, NPC1, FOXO1, RFWD3, PACS2, CX3CL1, FGF7, P2RX5, VAMP8, EI24, NR2C2, ERN1, TNFSF10, TRAPPC8, LGALS8, BAG1, RNF41, MAP1A, ARSA, RAB1A, USP10, UBB, TNIK, DDIT3, PPARGC1A, ATG2B, PPY, LAMTOR2, EIF2AK3, GDF5, CDKN1A, BNIP3, RB1, TMEM39A, PRKAG2, CAPN2, MTMR14, CA7, ATG4A, YIPF1, PRKAB1, ARNT, RGS19, DAP, OBSCN, RRAGB, BCL2L1, CASP3, TFEB, PTK6, ATP13A2, P4HB, MAP1LC3B, CLDN7, STX17, HIF1A, DZANK1, HDAC6, ANXA5, SLC1A3, EIF2AK2, MAP2K7, ULK2, CAPN10, VPS4A, RAC1, IFNG, MAPK9, WDFY3, NFE2L2, MYOM1, CFLAR, BNIP3L, PTEN, MEX3C, MYC, MYLK, RRAGC, WIPI2, ITGA3, ULK1, ATG7, MARK2, ATF4, KCNQ1, ATF6, MYH11, ATG10, LAMP2, PDK1, MTSS1, ITGB1, OPTN, VPS37B, FXR2, CHMP2A, VAMP3, ST13, CSPG5, PEX13, MAPK8, ADAMTS7, VPS33B, CHMP2B, USP13, ITPR1, WDR45, FAS, BECN1, CAPN1, CTSA, CDKN2A, VDAC1, SLC37A4

Column: DataSheet1.xlsx-Table_S7-Supplementary_Table_S7_SVM_screening_of_feature_genes_and_their_importance_scores
Genes (173): ITPKC, ANXA5, PRKAG2, CHMP2B, ERN1, EPM2A, UBC, DDIT3, LGALS8, CDC37, ULK1, DYNLL1, IST1, DAPK1, LAMP1, ITGA3, NEFM, DKKL1, CANX, ITGB4, GABARAPL2, RB1CC1, TSC2, RHEB, PDK4, TP63, CALCB, EI24, NRG2, TMBIM6, NFE2L2, FAS, PHYHIP, BAG3, BNIP3L, FOXO3, CRNKL1, IKBKB, KRT15, CLEC16A, STAM, SQSTM1, HSPA5, ATG3, PLEKHM1, MYOM1, NPC1, PTK6, IFI16, SMURF1, ADAMTS7, IPPK, HMGB1, PTEN, BECN1, PRKAA1, RAC1, ACIN1, FBXO7, DIRAS3, RRAGC, RNF41, FANCL, ARNT, EIF2AK3, EGFR, ANXA7, HDAC6, FADD, RPS6KB1, SCN1A, CA7, TCIRG1, DNAAF2, CAPN2, USP10, WIPI1, PINK1, HIF1A, KLHL24, RAB1A, TOLLIP, EIF2S1, HK2, UBQLN4, ITGB1, BAX, SLC6A1, NRBF2, MTMR3, FCGR3B, KRCC1, MLST8, PDK1, SNAP29, NAMPT, MAP1LC3C, OPTN, WIPI2, FOS, FIS1, EIF4EBP1, GAPDH, ATG4A, OBSCN, DAPK2, PRKG1, ATG9A, XBP1, KIF5B, RELA, ZNF189, TRAPPC8, SNF8, PIK3R4, TM9SF1, SNRPB, HSF2BP, HSP90AB1, ARSA, GAA, CXCR4, FAM13B, TBC1D5, RPS27A, PGK2, CD46, VPS37B, MEX3C, NR2C2, VPS41, SLC1A3, PPY, GNAI3, NCKAP1, DNAJB1, CCR2, LAMTOR3, HGS, RAB11A, VPS37C, TXLNA, TSC1, TOMM20, MBD5, MTSS1, STAT2, S100A9, CTSA, PRKD2, TSG101, CAPNS1, SUPT3H, PIK3C3, CALCOCO2, VDAC1, RIMS3, WDFY3, MAP3K12, PEX14, CDKN1B, HSPB8, RAB7A, RFWD3, CASP4, DRAM1, ST13, EDEM1, PRKAB1, PFKP, VAMP7, ATG7, GABARAPL1
